Paper: PMC4640868 (part 2 of 4)
Gene lists read by software from the paper's tables and supplementary files (Rummagene). Names were converted to human gene symbols, whatever the organism studied; row order is not kept.

Column: pone.0142061.s001.xlsx-Table_E-Unnamed_12
Genes (1015): ALDH3B2, SPDEF, KIAA0232, EDARADD, COL4A4, CAV1, FOXM1, UACA, PAWR, RAB30, DCP1A, G6PD, FGD3, MMP7, FHDC1, PIK3R1, SAMTOR, ZNF813, ETFRF1, RWDD4, MINDY3, HOMER1, RPP38, ASB8, OSGIN2, SPACA9, TUBA1A, ZNF626, ZNF532, THAP12, ANK3, BDKRB2, GPR137C, MT2A, PSMG1, NADK2, ZNF71, SYNGR1, GMFB, B3GALNT1, PKIG, EPB41L1, SLC2A14, CLEC2D, VBP1, RNF157, MMP10, BRD10, AGR2, RNF14, FHIP2A, ZFP69, IRF1, FTL, UBE2D1, MCMDC2, SH3RF2, ATP6V1G1, ZNF254, PTP4A1, DNAJC24, ASAP2, ZNF367, PPT2, KPNA5, DNASE1L2, ASTE1, SS18L2, GKAP1, TBPL1, TXNL4A, STARD10, ARSG, CHAMP1, SOCS5, SFT2D2, PCSK9, APOA2, GLRX2, PBX1, DDX3Y, ELF3, SIK1, STX2, SMS, KRCC1, PARD6A, ZNF480, MANSC1, MUC15, ADGRB2, NANOS1, FAIM, QRSL1, E2F5, MBD2, MXI1, C1GALT1, ENY2, LAMA3, HMGCS1, TOPORS, NREP, TNNC1, LY6G5C, DNAJC9, SVBP, ACSF2, BMPR1B, DCUN1D3, COL2A1, MECP2, GSR, MEX3C, CXCR6, CHIC1, EMP1, ZNF627, CCDC138, C2orf15, ZNF586, CARMIL2, RNF138, GCSH, MIER3, ZNF429, BIK, GSTM1, SRI, PARVB, METAP1D, RDX, MSANTD3, YOD1, TRIAP1, INAVA, TAF13, DDAH1, TNS3, KCTD2, ZNF138, CENPH, PDP1, CCNJL, NRBF2, SUSD1, FAM133B, FBXO16, ZNF639, JUNB, PALLD, CITED4, DNAJB4, ARL3, HMGA1, PCLAF, FST, AGGF1, ZNF678, FAM9B, NAB1, PCBD1, HOPX, NUDT12, OBI1, PRIM1, LTBP2, TRAF3, ZNF235, CAPN13, ID1, SH2D2A, RAB11FIP4, ARHGEF35, SPON2, CCDC90B, SCRN1, CSNK1G3, STX17, ZNF229, SPATA7, ADAM8, BASP1, S100A16, CXCL5, CYP39A1, CIAO2A, KCTD3, ZNF391, CYP24A1, CDC14A, LMO7, CACNG4, CMBL, SCN1B, AK3, H2BC5, MLLT3, SP4, ARL4A, CENPQ, RP2, ZNF608, LZIC, RASSF9, TMA16, TOR1AIP2, STAG1, TENT5A, YWHAH, SEMA3F, NOL4L, METTL8, TIRAP, BACH1, NINJ2, C4orf36, CPS1, CCDC149, ADSS2, NR4A2, NPAS2, PROM1, PRAG1, CDR2L, ZKSCAN1, CMC4, TMEFF1, NMD3, ISCU, SMIM11, MTFR1, H2BC18, DSC2, LMCD1, ZBTB5, ZCCHC9, BMAL2, PCBD2, CEP43, PLEKHO1, NEBL, SYT7, UPK3BL1, MYLIP, ZNF652, GJB7, SKP2, CALY, KCTD1, LIMS1, PTEN, ZNF273, POLR3G, SOCS2, PRR11, SMTNL2, ZNF792, ERCC6L, SPOPL, PDGFA, PGM2L1, IDNK, MAD2L1, MARCKSL1, ZNF609, SULT1C4, ZNF490, ERAP1, MYD88, SLX4IP, FIGN, GRHL2, TXNRD1, ITGB3BP, PARN, SETD9, PVRIG, PAIP1, TBC1D4, C21orf91, CHEK1, ZNF404, BMI1, WNT5B, KRT8, CDK6, ARHGAP21, METTL18, PUS3, ZNF43, XBP1, GAR1, NCCRP1, CRACD, EYA2, TIMM9, CROT, MCUR1, PARP9, WDR72, TAOK1, SPAG16, SNX16, CRABP2, KANK4, IL11, RAB37, FABP5, ZC3H14, ZNF675, SERTAD4, CD68, PAGE5, CIBAR1, NKAPD1, AMN1, STMN1, SFR1, AJUBA, SERPINB1, LCMT2, QKI, TPRKB, ATPAF1, NDUFB4, ZSCAN31, C18orf54, THADA, RAD51AP1, CASP7, BIRC2, NUDT15, NECTIN4, BMP5, SH3GLB1, DAAM1, PTPN9, RPL9, LARP6, NINJ1, ESCO2, SERPINF1, BBIP1, COL4A3, GTPBP10, SHLD1, CCNG1, VCAN, CCDC148, MRPL18, MIA2, HSF2, ARB2A, XAF1, CBLB, ZSWIM7, HDIP1, MAP10, MCTP1, RSRC1, EPN3, NIN, RNF11, H4C8, PRICKLE2, OSBPL9, RDH10, TENT5B, PNRC2, NAA50, INO80C, RPP25L, ELK4, GSTM4, CCDC169, PLEKHF2, MOB1A, ELF2, BIRC3, ZNF146, PPCS, UBE2H, TM4SF1, ZNG1B, ERP27, HCFC1R1, LYPD6, TAF12, TOB1, CREBL2, RRAS2, AMMECR1, CEP89, ZNF92, TCAIM, RBPMS2, PIH1D2, SNX5, BMP6, OSCP1, PRSS1, C16orf89, TOP6BL, DTD2, LIN28A, FYTTD1, TPD52, PPCDC, GORAB, ZNF681, C1QTNF6, DEPP1, GABARAP, RMI1, ALDH3B1, MAGEC1, H1-2, ZNF670, SEC14L1, PGGT1B, TSPAN1, ZSCAN26, ARPC5, NDUFAF5, CWC27, CYP27A1, HOXB3, CRIP1, SULT1A2, KIAA1671, TEAD2, C11orf58, AHR, TCTN3, CHMP1B, ZNF808, SKIL, COMMD8, CTXN1, JAK2, PRR3, HEG1, CFAP45, LSM5, MARCKS, TACC1, FAM149B1, TGIF1, ST6GALNAC6, PDLIM5, GIN1, LAD1, SERPING1, ARHGAP18, KYNU, GASK1B, EPB41L4B, ATP2B4, TC2N, KIF2A, ATL1, MRTFA, RANBP10, UEVLD, AUH, TEAD3, KIF18A, FSTL3, EHF, LANCL1, SGK3, PRR15L, TATDN3, OSR2, UBE2A, HILPDA, ADD3, DERA, BBX, PACRGL, TP53INP1, H2AC17, ZSCAN30, SCOC, PDE7A, PALMD, EFCAB11, ALDH5A1, GCNT1, CCDC50, EIF2AK2, ODF2L, DPH6, PCED1B, ANXA9, FANCF, AHNAK, AUNIP, ZNF567, ZNF10, PDZD8, ZNF32, SNX24, COMMD3, ZNF425, PRKRA, RMND5A, ELOVL6, UBL3, CCZ1B, ETAA1, PALB2, EFCAB7, SOX21, GNG4, DUSP5, LRRC75B, FMNL1, SP110, ZNF816, CILK1, ZNF267, DBNDD1, KCNN2, TXNIP, CDK5R1, SENP8, STK38, PIERCE1, STYX, SLC41A2, EEF1AKMT1, ZMYND11, UPK2, PRKD1, TTC33, BLOC1S5, TIGD7, SLC26A2, MOSPD1, RND3, SYNJ2, DNAAF2, PRPF18, SDAD1, ZNF680, PHAF1, DDI2, KRT7, C12orf60, UBE2E3, DICER1, ATP2A3, MAB21L4, PTCD2, C2orf42, PNRC1, AKAP3, GPSM3, RAB9A, TOX3, DLX4, TET2, GRHL3, CAB39L, CTDSPL, ISG15, GALNT14, ADGRV1, IFT52, SLC25A18, CACNB3, ZNF496, PLPP3, UBE2L6, ARFIP1, DGUOK, RAB27B, SUMO1, ZNF181, MED19, CPEB4, DENND2A, WDR5B, DHRS2, S100PBP, BCL2L11, RPP25, ID2, NCEH1, INA, GSTCD, METTL5, TCF7, MRPL48, B4GALNT2, MCF2L, TMPRSS4, C1orf21, EIF1B, SRXN1, CCDC112, CCNJ, ABCA1, ZNF564, OTUD4, GLCCI1, ADGRF4, PRR19, PTGR2, CFAP68, SESTD1, KLK6, BEX4, C2orf69, BICRAL, SMAD2, CAV2, IL18, MBNL2, CNFN, NXT2, MND1, EGLN3, ZZZ3, ZNF506, THAP10, VASH2, ALMS1, LFNG, KRABD2, MDFIC, H2BC11, ADSS1, MBIP, DST, S100P, PLEKHH1, SLC7A2, RIGI, IFT70A, ID4, BBS10, CENPK, DNAI4, CTNNBIP1, TMEM98, PLEKHH2, RB1CC1, BRD3OS, CCNE2, SPIN1, TRIM6, ZNF354A, SMIM19, TMEM167A, ARHGEF3, RHOBTB1, DMRT3, SLC4A7, STMP1, EIF1AY, GRAMD2A, PLEKHA3, NANP, ZNF823, AKAP5, NTN4, RTL8B, DAZAP2, PAFAH1B2, FAM81A, GCH1, ATMIN, CCL28, AVPI1, TAB2, ZNF766, WEE1, RND1, ALOX15, UBE2G1, IFT74, PHF6, COQ3, IL32, SCLT1, ADIRF, CDKL1, CXXC4, PANX1, NDUFV2, ZNF101, MSI1, ZNF35, SMYD3, PHF3, TNNI3, CHML, KLF10, GBP2, CHD7, CENPU, UCK2, NRAS, TAX1BP3, ASB9, TBL1XR1, ZG16B, TTC9, NR1I3, H3C10, PCGF2, ZNF136, CIB2, TRIM14, TST, SNRPE, CFAP300, TGFB2, SEMA5B, ZNF440, UBE2V2, LBH, KLHL2, LGALS8, GAN, SKIDA1, ZHX2, TFAP2A, ZNF124, ZIK1, GADD45B, TMLHE, MEIS3, SH3D19, ZNF560, WNT7B, ZNF420, SEMA3C, MORF4L1, IPMK, DMC1, PRKAA2, NEK11, RYBP, HAUS1, EIF4EBP2, EEF1A2, GFOD2, IGSF9, LGSN, GNPDA2, DDX52, SOX4, PIK3CB, TRIM16, HEXIM1, GDAP1, C6orf52, C19orf53, SINHCAF, ZNF644, AKAP12, N4BP2, PANK1, RAB11FIP2, MED9, ZNF268, GAREM1, VRK2, CCNYL1, ZNF286A, HIGD2A, COMMD2, C7orf25, THAP4, TDG, H2AC6, AXIN2, ZNF790, BFSP1, RHNO1, PRKX, STK38L, CXCL8, DRC8, CWC15, HOXB6, LRTOMT, BAG4, KIAA1586, LYPD6B, WIPF1, SORBS2, ZBTB26, PRKD3, RASD1, RIPOR1, ID3, MANEAL, SMIM14, NFIA, ZNG1A, RPL12, C11orf52, MGAT4A, JADE3, MYL9, AVEN, PSKH1, ZNF69, SNCG, CLCF1, PLSCR1, ZNF468, ADGRA3, MT1A, BRMS1L, RPL13A, ZNF713, LURAP1L, PSIP1, CDR2, THAP11, TRUB1, SAE1, ZNF641, BAG2, IER3IP1, CDC37L1, USP31, ME3, EGFL8, SCG2, NUDT2, HSDL1, COMMD6, CLINT1, SPTSSB, CCNO, LYRM1, TMC7, MAGEB1, SPTBN2, RNF24, NTAN1, RWDD2B, TWF1, MMD, RNF144B, PIK3C2B, ELF5, HPGD, SLC25A21, ZNF107, TCTN1, PIK3R3, PALM, DENND10, LGALSL, ZNF79, PURA, AXL, HAUS2, LRMDA, RFK, RNF38, SALL2, PDE3B, H2BC21, UBXN2A, PPL, CRIM1, TMEM42, DNM3, IMPA2, ELAC1, RPRD1A, LITAF, GLO1, GTF3C6, UBE2E2, ZMYM5, TIGD1, FBXO32, HNMT, CEP192, ARRDC3, ZBTB41, RHPN2, STK4, MRPS15, FBXO30, TEAD4, KLHL24, CRABP1, AKR1C1, ASAP3, ZSWIM6, RUNX2, LONRF1, HMGN2, S100A4, TFAM, PCNP, CMTR2, COPRS, ZNF738, ZNF350, MAMSTR, FBXO10, FRMD5, RMND1, MAP9, ITGAE, FAM133A, ELL3, RNASEH2B, SESN3, GPRC5C, CXCL6, PRSS2, ATF3, BID, RBM7, MRPL35, PI4K2B, TNS4, CCDC25, FGF13, SLC5A5, SYDE2, ST8SIA6, ZNF570, DCP2, ARMH1, SMOC1, ZNF260, BOK, SERPINB6, RC3H1, EXPH5, ZBTB34, IQSEC2, PCGF6, KATNBL1, PANK3, ELMO1, ZBTB4, KRTAP4-1, ARHGAP4, BBOF1, WTAP, GEMIN6, GLUL, TFF1, ZNF257, GPR143, ATP5MC2, ARHGAP28, COA6, ZNF718, RRAGC, EXOC6B, ZYX, ZNF749, CRIP2, GAPDHS, ZNF91, TYW3, CENPV, TFF2, DEK, SOCS6, CALM2, AMPD3, BCL11A, BANK1, THAP1, TCEAL9, C19orf12, CHPT1, B3GNT3, ZNF704, TBC1D8, PARPBP, IMMP1L, FAT1, CDPF1, DNAJC22, ZNF222, CCND3, IREB2, DDX60, KLHL15, EIF1AX, LCOR, TRIB1, CYP1B1, CFL2, MSMO1, TCEA3, DRC12, DISC1, BAMBI, HEYL, TGFBI, PSD4, KRT17, CTDSPL2, SLC7A7, NHSL1, GTF2A2

Column: pone.0142061.s001.xlsx-Table_E-Unnamed_15
Genes (402): RIBC2, KIF26A, CEACAM6, C1GALT1C1, FGFR1, QSOX1, SULF1, SLC16A14, DPY19L1, CLDN5, MYL5, CNPY4, APOM, SLC35F1, MBOAT1, ENO3, CABLES1, SORT1, SLFN13, TNFRSF18, SLC1A4, B3GALNT1, PIF1, GALNT14, SAT1, MTFMT, CNIH2, HMMR, RECQL4, CADM1, EPHX1, LGALS1, SPATA25, GCA, IKBIP, TBX10, EPHA2, MCUB, DHRS7B, MGST2, EFCC1, IGSF21, PSMA7, LPCAT1, SLC41A3, SDC4, RUMY1, FABP5, FANCG, CD276, NAGA, SLC24A5, CXCL8, ATP6V1C2, RIPOR3, GPC1, TGFB2, CENPM, SMOC2, BARX1, SPACA4, CFAP119, TOP2A, PHLDA2, FUT8, TMEM131L, ACSL1, KIF20A, FUT3, DLL3, CUEDC1, NEMP1, POLD1, APOBEC3B, PKMYT1, KHDC1, CANT1, DGCR2, OPN1SW, TPPP3, PLB1, INHBB, AQP7, TEDC2, BAIAP2L2, COL4A3, KBTBD8, ATG4D, CX3CL1, CPM, STMN1, SLC16A3, DCAF15, UAP1L1, SEPTIN1, UBE2S, PRELID3A, SAPCD2, AQP3, MTFR2, CHST14, IL17C, C3orf52, CDCA7, GCH1, ARSL, SMPDL3B, PRAC2, ZDHHC13, NOXO1, PTTG1, KREMEN2, TNFRSF10B, LILRA2, NRM, C2CD2L, LARGE2, RELT, LETM2, MTMR7, F2RL3, HAS2, KIFC1, SFTPB, ARL6IP6, NGF, MYADM, CA6, CLDN1, STYK1, RFC4, CCDC14, HS6ST2, MMD, GMPR, NKX2-1, MIGA2, SLC1A5, TNNT1, CCNB1, UHRF1, LIN7B, CTSD, NAB2, ZNRF1, BCL2, CDT1, RTN4R, ALG10, SGPP1, WFDC10A, E2F2, KREMEN1, MXD3, HROB, CDK2, H2BC26, ZNF718, NRP2, ENPP1, EGR1, LYPD6B, MYBL2, WDR62, CA11, POGLUT3, BLCAP, SLC19A1, CITED1, TMEM158, PCSK2, OIP5, CDH2, MCM5, NKD2, PCDH20, YY2, PCSK1, RHOBTB1, CORO1A, ARL6IP5, PLOD3, RIN2, PGAP3, CBARP, CCNB2, INPP5J, NAALADL1, HPSE, STAG3, ESPL1, DDC, TMT1B, TRIP13, MCM6, NUF2, BTG3, CDC20, SYNE2, GPC2, MND1, ANO9, LIME1, PLOD1, NPAS2, CREB5, GHDC, CXCL10, CEMIP2, LAMB3, IGFBP4, PIGH, CD83, TIPE1, SLC25A42, ZNF860, CCNP, IL17RB, SIPA1L2, TACC3, PAEP, RAMP1, KIF23, FBXO43, NBL1, SLC25A45, COTL1, EPOR, RHBDF1, GINS2, CEACAM5, GGH, CCDC154, NSG2, NEIL3, ARL4C, CDC25C, FGFRL1, SDC1, SLC36A1, C4orf46, LMNB1, MICAL1, DSCC1, PDK4, SPAG5, HSD11B2, LBR, HMGA2, CHTF18, CALCB, H2AX, TLL2, LARGE1, SOAT2, DIAPH1, NLGN2, NICOL1, RGS4, ENC1, CDC45, GPR162, CKS2, ACYP1, CD55, SUN2, MFSD2A, PBXIP1, LAT, ARL6IP1, LOXL4, PLA2G15, LCN15, RRBP1, RAD54L, HAS3, ENDOD1, ADGRG6, HK2, TMEM187, CD9, PTPN14, LOXL2, AREG, PPP1R14D, ECM1, MCM7, LYSMD4, PRNP, CDCA3, RASA4, DLGAP5, PRC1, NDC80, KISS1R, FGF9, RRAS, NTS, TSPAN7, PBK, E2F1, GFI1, FAM111B, LHFPL6, PKP2, BAALC, EHBP1L1, LPAR2, CDHR1, CATSPERZ, RPIA, ITGA6, ATP1B3, TMC6, MCM10, GPAT2, DDR1, CDH24, CEMIP, RPF1, P3H4, CXCL2, CENPH, TMEM86A, HSD17B11, IQGAP3, HES4, TPST1, LTB, TRPC1, EBP, RNFT2, KIF2C, MACROD2, TMEM121B, LIF, RNF183, FURIN, CSPG5, ULBP1, CSF1, THBD, BIRC5, SLC25A29, FADS3, KIF14, EPHB3, MALL, SLC7A9, CENPA, PDGFRL, GOLGA7B, LAMP3, PLA2G3, DHRS13, KCTD12, TMX3, ZNF367, RCN2, DEGS2, CENPW, SAPCD1, NPTX1, GLDN, RPA3, PIMREG, FA2H, ENTPD2, HMSD, DEGS1, PSRC1, CHRNA5, RXFP4, ADCY3, SYNE1, P3H3, INHBE, CHPT1, HJURP, FANCD2, OXCT2, DOK4, B4GALNT3, AURKB, SPC25, TK1, TMEM145, MROH6, CDKN2D, PHACTR3, MATN2, COQ2, ERCC6L, HPDL, EPHX4, PAQR4, ARHGAP33, CCN1, MSH5, KCNF1, GPD2, GALNT10

Column: pone.0142061.s001.xlsx-Table_E-Unnamed_17
Genes (996): GTF2A1, HMBOX1, CEP97, TENT5A, SERPINA10, ETV3, RELL1, MAP9, TRIM23, KCND3, KMT2E, ZNF8, CWF19L2, SACS, ASB7, SERAC1, PCDHA12, RBM47, CLOCK, KLHL28, DPP8, POF1B, GLTPD2, RGS17, VCPIP1, KIN, FGF14, NDRG2, GALK1, CDK14, LUZP1, DYRK2, ZNFX1, ISL1, TP53INP2, PDP1, TNKS2, DACH2, MBTD1, ZNF629, SP100, MYO7A, BRD10, EPHX2, MAB21L3, INVS, PPP4R2, ZYG11B, OSCP1, TLE6, MLF1, CHM, FSD1L, ABLIM1, RND1, ARFGEF2, ZBTB44, GTF2I, CFAP126, MCCC2, SRFBP1, CTNND2, MED13, IFITM3, NXT2, LNPEP, RAPGEF6, TFF1, LONRF3, TTC3, GCLM, MRNIP, CFAP276, APOL2, TUT7, DENND4C, UBE2L6, KLF4, UNC13A, LMTK2, RFX6, MICAL2, CDKN2B, DOCK1, YTHDF3, TNRC6A, SGSM1, KAT6B, MKLN1, ABL2, MTCL2, UHMK1, BCAN, PDK2, ITSN2, JAK1, NOTCH2, CSNK1G1, ATE1, ZNF420, MYD88, ZNF609, REEP6, ZBTB25, NHLRC2, RAD54L2, HCFC2, UEVLD, MIMS2, APOL6, APC, AFF1, GLYATL1, ENTPD5, BICRAL, FRK, IQCK, PRDM10, DYRK1B, SP140L, FBXL20, DRC9, F5, H4C8, TBC1D16, PAFAH2, ID3, TGFBRAP1, ALKBH8, CTTNBP2NL, SST, ZSCAN30, UTRN, SPG11, TMEM182, DYNC2LI1, SLC35D2, ATRX, ZFP36L2, FRS2, ASAP2, VIPAS39, KIAA0930, SOCS6, SEC14L1, PPARGC1A, VTI1B, RABL2B, PHETA1, PPFIBP1, WIPI1, RAPGEF2, RALGAPA2, REEP3, RAB3B, ONECUT2, PLEKHM3, MXD4, CYLD, RFX3, CCDC32, DZANK1, IRF1, SATB2, ETV1, CAMK2D, FAM222A, ZFP64, ZNF597, FOXP1, EXOC6B, GPATCH2L, EPB41L5, NKD1, TMED8, GIT2, DOCK10, RSPH3, GCLC, PTPN21, KAT6A, G6PD, HPN, EVA1A, FUOM, SOCS7, FRYL, POLR1A, ATG14, ELF3, FGFR4, USP54, TIRAP, ZNF791, SSH1, MAGI3, PHACTR2, DENND5B, PIK3C2A, USF3, TXLNG, CASP4, ZNF669, CHRM3, ARTN, ALOX12B, CREB1, TOM1L1, ZNF16, ZC3H14, RC3H2, CDIN1, ADCY1, MAOA, LNX1, IFTAP, MECOM, RASSF8, STON2, ADAT1, IL6ST, RBM41, ARID3A, TAB3, ATG2B, RASEF, SAMD9, PIP5K1B, SECISBP2L, SYNJ2BP, IKZF5, SMG1, RNF38, ITCH, BHLHE40, ATXN3, TMEM132B, PPFIBP2, ZNF710, FXYD6, QPRT, TTC39A, HOXA6, ZC2HC1C, BTBD3, LIAT1, SEMA6A, NCOA3, MAPK6, DRC10, TTBK2, SMARCA2, PIKFYVE, H2BC5, TNS3, PDZD8, TOX, SDCBP2, ANKRD12, FGFR3, TRAK2, MUC13, RIC1, SNAP25, FTL, MAPRE2, CPNE8, PABIR1, BMAL2, BAZ2B, MAP3K5, SPINK4, PDZRN3, ZMYND12, DUSP5, NLRC5, MOSPD2, SCD5, BTBD9, ANKRD17, KLHL11, ALMS1, CPPED1, STARD10, PSD3, BROX, DNAJB14, YBEY, CRIP3, IFT56, PAFAH1B2, ZFAND4, FXYD2, IRS1, BTN3A1, FOXP2, KDM5A, ZBTB26, PSKH1, MECP2, ATF2, GNAQ, ABAT, AKAP6, AP4E1, USP34, CACNB2, TSHZ2, APOL1, HELZ, NHS, PRDM5, SOD2, PHC3, SLC4A8, IL15RA, PARP8, ADD2, APOOL, LDLRAD4, WASF3, RCAN3, BLZF1, PMS2, CBFA2T3, ENTPD7, RAB5B, KCTD21, LRCH3, TSPAN33, KMT2A, CPLX2, RPRD2, PGM2L1, PTEN, HEATR5A, GOLGA1, TIPARP, INTS6, TTPAL, TAAR1, OSGIN1, ZFPM1, MAP1A, SETX, IFIH1, C1QTNF3, MEIS1, IRAK1BP1, A1CF, MPRIP, GAREM1, CDCA7L, TAOK1, ANKRD37, IPMK, GNG10, PEX7, KCNH6, FARP2, SLC7A8, FAM199X, TOGARAM1, PGM2, NPL, NF1, MYO7B, GUF1, NCALD, EHHADH, PKIG, NIN, ARFGEF3, PURB, DST, ZMYM2, ATP10D, CDK6, PAQR8, FOXO4, PLAGL2, CHD9, UBR2, MAN1A1, PHF11, FGF13, KIAA1217, BLTP1, UGDH, SPRING1, ELK3, FNDC3A, FAM110C, ZNF552, BBX, CACNA1A, B3GALT1, GAN, HIPK3, FAM217B, CBFA2T2, ATXN7, MAPK8, CACNA2D1, SLC34A3, ZNF484, ASIC2, SMAD1, BLVRB, KIAA1958, MBP, SACK1F, AFTPH, FMO5, NAT1, CPEB3, CCDC186, ZNF318, ASS1, KSR2, BIRC6, EGLN3, PELI3, ATXN1L, COLEC10, QDPR, ZKSCAN7, SETBP1, GUCY1A2, SOS1, ASXL2, PARP9, ZNF550, FAM149B1, DUSP18, RSF1, KLF7, MANBA, PCDHA11, SORBS2, CAMK1D, KIF27, FBXW8, SRGAP1, VWA7, NSD1, ELAPOR1, CYP7B1, ITGB8, BAG4, ECI2, SHC3, NFIA, FNIP2, MAP3K2, SCN7A, CSRNP3, GPATCH2, SOX5, REV3L, NUDT3, UBXN7, COG6, ZNF70, ZNF462, WWP1, DEPTOR, BPTF, PLEKHB2, ZNF844, RALGAPA1, MLXIP, IKZF4, ERCC6L2, STEEP1, TEAD1, PEX5L, NFASC, DSG4, HS3ST3B1, LACC1, MMP16, SKIL, SZT2, REL, USP46, DCAF7, KIAA0513, SBF2, MTMR1, BICD1, SOCS5, RBMS1, LONP2, PHC1, AGO4, CEP290, ZCCHC7, C1orf53, MGA, FST, RAP2B, NBEA, PCLO, ALDH6A1, LIMS1, VWA5A, ZKSCAN8, HERC1, MED1, AAMDC, ROR1, MAF, H2BC21, AMBP, SPATA13, USP6NL, CA8, MAVS, GFOD1, RPP38, KPNA6, SAMD12, SNX30, ZFP62, PLSCR4, HOXC4, EFR3A, GTF3C4, NT5E, PDLIM5, TET2, PHF21A, TRIP11, SLC16A7, KRABD2, KCNB2, ADAM23, C1orf116, PGCKA1, CILK1, CCDC50, SLC35E2B, RAB30, ZNF717, SFT2D2, PROX1, NBPF15, NR0B2, RAB3D, ARHGEF10L, TSPYL4, ZNF627, AZGP1, TNIK, CNKSR3, DNAL1, PDGFD, ZNF34, WIPF2, RO60, RGS2, TENT5C, FAM185A, GPATCH8, KIF1B, HEATR3, ZNF518A, ASH1L, RBM27, SYT13, ARL17A, ZNF701, FBXO3, KCNK9, SERPINA6, ZC3HAV1, CPEB2, PRKAR2A, BMF, ABCA1, ZNF280D, SLC38A4, TDRD7, BLTP3A, TP53INP1, FAM110B, TEX9, FGD4, BRWD3, RNF111, MAST3, NCOR1, OTUD7B, SIK3, GAS2, CRK, NLGN1, YPEL5, JMJD1C, INPP4B, CDKL1, SORBS1, DMXL1, RNF152, C15orf40, DICER1, PANK3, RNF213, IRF6, RNF168, HNF1B, LCOR, KLF3, ARRDC4, SRC, KCTD20, PLEKHA6, TCP11L2, TMEM170B, ZNF623, IQCE, CCDC28B, IL1RAP, CNN3, MAN1C1, MCC, ZMYM4, PPARD, ZMAT3, RNF169, MTHFR, BRAF, QSER1, DACH1, HIPK2, PTPN4, CLNK, PRMT9, ITGA1, TRIM14, ZNF613, PPP2R1B, H1-4, PRR14L, GNAI1, MARCHF2, KLHL18, NIPAL1, PTPN13, IL22RA1, SBNO1, GLYCTK, ZNF727, DHX33, LASP1, CXXC4, COL21A1, SPATA17, KMT2C, C2orf42, GLUL, KCNA2, ABHD4, PIK3AP1, PAWR, RFX2, UBE2H, BACH1, NR1D1, CEP126, AKR1C3, EIF2AK4, PLEKHA8, ATOSA, NEURL1, DENND11, PURA, CIMAP3, FAM47E, C1orf74, ZNF121, CRIM1, SUCNR1, DOK6, MIA2, PDE10A, FAM161B, SGK2, ZFYVE26, NUPR1, GCC2, RSBN1L, ZNF778, DENND2B, MIPOL1, NBPF1, TSTD2, POMK, FOXJ1, CFAP184, H3C10, OPN3, MOB1A, ABTB2, ELL2, VTI1A, KCTD18, MINDY2, NMI, MAN1A2, ATP9A, GSTO2, PLEKHM1, ZDBF2, AHR, ZC3HAV1L, TPPP, SLC7A6OS, SSH2, AGO2, AVL9, MACF1, SAMD11, ZNF808, RB1CC1, SOCS1, TAOK3, RAI2, PIAS3, SPATA6, SCN8A, PRR15L, REX1BD, MOB1B, ULBP3, UBN2, PRICKLE2, ETS1, ZNF713, RNF144B, RAB11FIP2, PIK3R3, THNSL1, CAVIN3, KLRD1, HNF4A, NCOA1, MIB1, AGMAT, XRRA1, AFF4, NUFIP2, ERCC6, ARL5B, DYNC2I1, VWA8, LGALS8, SLC39A13, TRAF6, BDP1, PLEKHA1, PRRC2C, RBM15, ACAD11, ARMH1, MEF2C, MRTFB, ZBTB40, MSMP, ERCC1, MPHOSPH8, RORB, PTPRG, MAP3K9, SPOPL, VPS13D, STRN, ITPR2, ADAR, SESTD1, MYSM1, UBD, ID4, ZNF148, TTC5, PLD1, NIPAL2, PTAR1, HDAC11, GSTA4, DOCK4, RUNX1T1, MARCHF8, MAP7, RIMBP2, PEX11A, KIF3B, VPS13A, ZNF28, POU2F1, PNRC1, KBTBD7, CARNMT1, PDCD4, C2orf72, GPR157, SAMD8, H2AC6, SLC67A2, FBXL7, CRY2, OSBPL5, ERC1, RPS6KA6, OTUD4, CCKAR, DDI2, ABI1, IDS, ZNF862, SERPINF1, MRPL27, TTLL7, BIRC3, ZNF281, CCNT1, GABPB2, RAB36, VSTM2A, USH1C, AMMECR1, LENG9, ZNF189, TANC2, FAM168A, FTH1, DCP1A, NBR1, WDR35, LMBRD2, BORCS5, RGP1, FOXO1, RAB17, EVA1B, FBXO30, MTMR9, TOX3, ZNF346, CCDC149, RABGAP1L, MED12L, UVSSA, RAB40B, USP33, SMIM14, VPS13B, ARHGEF9, ARHGAP12, SIK2, MAGI1, ZNF134, FOSL2, THRA, SEC23A, NSD3, CPEB4, DEPP1, PIK3CB, NSUN3, CASZ1, MAST4, WASF2, GNA13, SLC25A4, MTF1, ARHGAP5, GPBAR1, ZMYM5, ZBTB4, HIVEP2, PUS7L, FAN1, STX17, SHROOM3, IKZF3, MBNL3, IL13RA1, PPM1L, WDFY3, TMEM154, DCAF6, NCR3LG1, ZNF224, ELK4, PPP1R3C, ZSWIM6, JADE3, SPAG17, MLLT3, FAM117B, C2CD4B, CHD6, ZNF518B, TTC39C, DENND4A, REG4, SAMTOR, ZNF780B, N4BP2, ZFHX3, CELF1, AGO1, ARHGEF12, PDLIM2, VPS13C, PHLDB2, SMCR8, TMOD3, ZNF805, HMOX1, CMIP, TRIM68, SEC24A, NDUFV3, BTBD7, SNX12, MBNL2, HOMEZ, ZNF507, GSR, MVP, ZHX1, PLCG2, WWC1, STXBP5, SPINK1, MSI2, FEM1B, NCKAP5L, GRIP1, NCOA6, RPRM, EDIL3, GPR63, MIEF1, STRADB, UCP2, DNAAF19, PALLD, FBXL4, SNX29, FGA, SMOX, CHD2, NKX2-8, ZBED3, DCUN1D3, ZNF827, FAM117A, MINDY4, LATS1, ADD3, BTRC, FITM1, MTMR12, ADGRG5, KLHL24, ZNF268, TRIM44, PRKAG2, RFX7, PCYT1A, CHD7, ZNF689, CCDC40, ZNF790, ZHX3, PRLR, PLIN3, RNF125, IRX5, ARID5B, ZNF141, PPL, NCOA2, ZNF292, PFKFB2, SUPT3H, ZKSCAN1, LACTB, FAM171B, TCP11L1, SLC46A3, PKDCC

Column: pone.0142061.s001.xlsx-Table_F-Table_F_Genes_with_consistently_altered_expression_following_NKK2-1_knockdown
Genes (9): NBL1, TP53INP1, H2BC5, ID3, RRBP1, ZBTB4, CHD7, SUN2, PIK3CB

Column: pone.0142061.s001.xlsx-Table_I-Table_I_Top_100_up-_and_down-regulated_genes_after_NKX2-1_knockdown_in_each_cell_line_as_displayed_in_Figure_2D_heatmap_log2_siNKX2-1_siNTC
Genes (284): NGF, ESM1, FBXL14, HES2, DACT2, CAV1, ZNF787, ARL6IP5, ITPKA, DIAPH1, HBEGF, GPR137B, PHLDA3, NR2F6, TMT1B, CEACAM5, ICAM1, MZT1, ARL6IP6, FUZ, CYP1A2, ELOVL3, MT1F, SSBP4, ANKRD34A, THBD, NRP2, CDK9, KMT5A, OBP2A, CDCA3, PLAUR, FAM43A, MMP1, NAB2, KCNF1, TLNRD1, DAAM2, LGMN, B4GALNT3, MBOAT1, ESRRA, MAP4, DUSP9, SUZ12, PLEK2, TMSB10, SMPD4, PLA2G3, OLFML1, TIMP3, CCDC14, CEMIP, KIF26A, PRPF31, CLDN5, ENC1, CEBPD, WIF1, SLC38A4, TOR2A, FZD9, TP53INP2, RABEP1, NPTX1, HAS3, CXCL5, SCLY, SHISA2, NRK, CALM3, FRZB, TNFRSF18, CNN2, TASP1, ABHD17A, TMC8, SFTPB, RASSF10, ANTKMT, EHD1, SLAMF7, RTN4RL1, SLC7A9, AURKB, CEACAM6, AAK1, MAP2K4, LOXL4, BOLA3, MARK2, SLC60A1, SPRR1B, EPB41, GGTLC1, LASP1, MFSD2A, CDC6, RPF1, COL12A1, HTRA1, IL6R, ACOXL, ANGPTL4, PLAT, BARX1, FRMD3, HOMER3, IGSF21, RNF148, CD274, SLC35D2, PHTF2, SPRYD3, ITIH5, VSIG1, NRG1, PIF1, MLLT6, MTHFSD, SLC45A4, LOXL2, KIFC3, PREP, USP22, FGFRL1, STRADB, UHRF1, CXCL10, ADPRH, TREM1, HAS2, PDLIM2, COL8A1, ARL2BP, SAPCD1, CFDP1, LRRC46, LCAT, NKX2-1, KREMEN1, RTN4R, ARL4C, SMPD1, CX3CL1, MATK, SFTPD, MATN2, CCNE1, OCRL, RPL22L1, NBL1, ASCC2, ACHE, IL17C, MRPL49, CLEC3B, RIPOR3, APLN, TNFRSF10B, PMVK, FA2H, DMBT1, PPP1R14D, LSS, SVIP, PCSK1, BTG3, PDZD4, CTSD, SHMT1, EPHA2, NEIL3, PTGS2, LILRA2, ELK3, CXCL2, IGFL2, COMTD1, SACK1A, DOHH, PCSK1N, IMPDH1, CNGA3, ADGRA2, RPS6KA4, USP20, LPL, SART1, FOXRED2, PSMB10, GAK, BMPER, MMP13, TM2D1, RNFT2, CDH5, GCHFR, NRM, CHRNA1, CHPF, LRRC20, DHX33, OPN1SW, DHODH, LIX1L, JPH1, ICAM5, CXCL8, ENTPD6, LHFPL6, HCST, GHDC, RPIA, PKMYT1, GLRX5, PINK1, TNFSF15, RFLNB, EFNA5, PHLDA2, F2RL3, MAL2, RECQL4, TGFB2, SEMA3B, LMCD1, RAPGEF1, RRBP1, TMEM134, HSF4, TMEM158, CABLES1, CPM, LRATD2, PRODH, PHF19, CCDC154, STYK1, COTL1, CEMP1, FAM89A, SULF1, AHCYL2, BDNF, APOBEC3B, LIF, GIPC1, OLFM2, CLDN1, ACVR2B, FAAP24, EFNB1, EGR1, KHK, PHACTR3, EPHX4, CCDC28B, RXFP4, C4orf46, ENTPD2, GSKIP, EGFR, CCL20, VAV2, DNTTIP1, CD9, CREB3L1, ARPP19, PBXIP1, DCPS, RABL2B, IVL, PSMA7, REEP6, GMPR, SFT2D3, SLN, MMP17, CENPM, SLC25A10, RGCC, STIMATE, INTS10

Column: pone.0142061.s001.xlsx-Table_I-Unnamed_6
Genes (315): MACROD1, CHIC1, PRR15L, TYROBP, CFAP126, ID2, CRIM1, RASSF9, NRG2, H2BC11, SLC31A2, TGIF1, GSTM1, LMCD1, ID3, SIX3, SMAD6, CDH23, DNM3, ISM2, IL11, TMEM8B, LARP6, SULT1C4, HOXB8, CLOCK, FGF14, NPTX1, DEPP1, REL, FAM110C, TCIM, BLNK, NFKBID, TENT5B, MBNL3, HMOX1, IRF2, TGFBI, ZNF32, B3GALT1, TTC32, MAMSTR, SDCBP2, TTC39A, PDZD8, H2BC5, AKAP12, MSMO1, H2AC17, CLNK, IGDCC3, KRT17, NUAK2, B3GNT7, PTPN6, CCDC74B, POF1B, SFRP2, ARFGEF3, PRSS35, HMBOX1, NUPR1, ATP9A, CENPV, PDE7A, SAMTOR, SORBS1, CYP26A1, C2orf15, NHLRC3, CGN, CFAP300, CXXC4, RCAN3, NHSL3, CPS1, ATP10D, ASAP3, CNTFR, SHFL, ADIRF, FHIP2A, DOK4, MMP7, SHROOM1, SLITRK6, ZNF780B, IL1RAP, CDKL1, SCN7A, PCSK6, PIANP, SLX4IP, RND1, SLC28A3, ATF3, HNMT, MLLT3, APOA2, GASK1B, PEX39, IL6ST, CD248, CRYAB, KLF4, FOXE3, NUDT2, AMDHD1, PDZRN3, CAB39L, TBC1D4, SEMA5B, TP53INP1, STON1, SNX10, PLCG2, RASSF2, NCOA2, SPDEF, SEMA6A, PLEKHH2, GPR3, TNFRSF25, SLC2A14, SLC38A4, PPT2, TGFB2, RFX3, FXYD2, TAAR1, RTBDN, PHLDB3, RAB11FIP4, IGFBP5, ID1, BIRC3, GREB1L, IFT70A, GUCY1A1, ZNF625, CPEB2, PTPRM, HPDL, CACNA2D1, PANK3, ANG, BMP5, ALDH3B2, PCDH9, RIPOR1, MYOZ1, SFT2D2, SEMA3C, ZIK1, PARP14, KYNU, SPTSSB, ZMAT3, PDGFA, CSRNP3, DPPA3, SPATA13, UPK2, DKKL1, LNPEP, SLC7A2, FRK, ELMO1, KLK6, S100P, ZNF485, UBE2L6, RAB36, VGF, NRCAM, MAP3K2, TNS4, GCLC, RAB3B, SCNN1B, BTBD8, RC3H2, ZKSCAN1, PRLR, RUNX1T1, EEF1AKMT1, CIMAP3, MMP10, TRPA1, TM7SF2, TAC3, SRC, IDI2, SMAD7, SCNN1G, SLC6A4, DOC2A, ANXA8L1, GPBAR1, ARRDC3, LGALS3BP, CHST12, PRKAR2A, CRABP1, CCDC186, PROX1, MDFI, UHMK1, ZNF713, TBC1D2, MSX2, DSG4, SOS1, C1QTNF6, PALLD, SPINK1, A1CF, SMTNL2, BAMBI, PARP9, FAM151B, ARHGAP18, PIK3CB, IGFBP3, MACF1, CYP4F3, RTN2, FXYD6, MARCKS, POU2F1, DEPTOR, UBXN7, LYPD6B, PNMA3, SOSTDC1, DNAJC28, SERPINA6, DNAJB4, CCNE2, ELF5, DRC12, H3C10, VSTM2A, PIK3AP1, TAOK1, NEURL1, KCNA2, PLEKHB1, AGO2, PTPRJ, REG4, SAMD11, DOCK4, IGIP, RFK, SPATA17, ALDH3B1, BMP6, PADI2, TGFBR3, HCLS1, SKIDA1, PITPNM3, CFAP45, KRCC1, ABHD6, INTS6L, HEY1, VAV3, SETBP1, ZBED3, CRIP3, PIP5K1B, ZBTB4, SOX5, EGFL8, CXCL6, GLYATL1, CAPN13, EML1, ZNF283, PRTG, SEMA4G, RAB37, HGSNAT, SENP8, HES1, TSHZ2, SLC6A6, SCAMP5, FAM161B, CLINT1, BCAS3, CSF1, SLC1A3, RASD1, ARHGEF10L, EMP1, NECTIN4, RAB3D, TTBK2, ZNF467, KIAA1958, MYLK, VAMP1, TM4SF1, KDM7A, DDI2, ZNF391, GPR143, TSPYL2, CRIP2, NDRG2, UCK2

Column: pone.0142061.s001.xlsx-Table_J-Table_J_Genes_substantially_downregulated_with_NKX2-1_knockdown_in_3_cell_lines_H1819_H661_and_HCC1195_log2_siNKX2-1_siNTC
Genes (69): ELK3, OCRL, CCNE1, ASCC2, SLC35A2, INTS10, SFT2D3, EVI5L, SLC7A5, TSPAN6, TEPSIN, FA2H, LGMN, NBL1, CALM3, PINK1, STIMATE, SLC75A1, PRPF31, LRATD2, TLNRD1, DCPS, ANKRD11, SH3BGR, SKI, CDK9, SLC45A4, INSIG1, MRPL49, PPP1R14A, EHD1, FOXRED2, SPRYD3, DHODH, CHPF, DHX33, RPS6KA4, CAPN15, TM2D1, EPB41, MAPRE3, ABHD17A, PPM1G, TOR2A, SUN2, FBXL19, SMPD4, TPRG1L, FLVCR2, SLC35D2, RRBP1, SART1, THRA, NR2F6, NAT10, UPP1, MAP4, GAK, EGFR, NDUFS5, IKBKG, FAH, ASL, GIPC1, PREP, HOMER3, SLC25A10, ENTPD6, JOSD2

Column: pone.0142061.s001.xlsx-Table_K-Unnamed_1
Genes (143): TLE3, SLC1A3, PAX6, CASC3, USP54, SWAP70, MVK, CRY1, GCNT2, RBL2, TNFSF10, ADCY6, DNAH11, LMO7, FBF1, WDR75, VEPH1, CYYR1, NUBPL, WIPF2, SLC38A1, PPARGC1B, CDK12, CA12, HPSE, ARNT2, CBR1, EFEMP1, DST, ADAMTS5, ANKRD46, KLF5, SKOR1, MIPOL1, NFATC2, PRORP, DOP1B, TXNDC11, ZMAT3, RIMS2, MED15, PLD1, ETV3, NPAS3, SLC20A2, IKZF3, KRT18, TMEM45B, CD55, AFAP1, GABBR2, ADD3, FGF5, BTG1, PSAP, SOS1, ENTREP1, TOM1L2, REV3L, RUNX1, EML1, BACH2, KIF20B, ARHGEF26, SNX29, PSMD3, PTPN1, EGFR, SSTR1, MBNL1, MATR3, EFR3B, FZD6, LARP6, CNST, SLC40A1, WDR74, ALG9, NRG3, ASAP1, CCDC50, BAZ1A, NAA16, AGR3, ARHGAP5, RAD51B, F11R, SOWAHC, TNS3, PPIH, TMEM67, KIAA1328, KCNB2, NMU, PDSS2, GLCCI1, RSL1D1, NSMCE2, LMO3, DHCR24, DISP1, ATAD2B, TMEM212, WWC1, CECR2, CARMIL1, CHD2, ATP11A, COL2A1, SLC25A21, CIPC, CHST11, LRRC1, AFAP1L2, LRMDA, MS4A15, FER1L6, MAD1L1, BARX2, NELL2, GARIN2, CLIC5, ADTRP, ZC3H7A, NATD1, BTG3, EPB41L2, RERE, SLC24A3, PCDHAC2, TMEFF2, PITPNC1, NEDD9, IRF2BPL, MSL1, ARL8B, ZNF608, LITAF, ABHD17C, EMP2, YTHDF1, RMI2, HSPH1
